Paper: PMC12749392
Gene lists read by software from the paper's tables and supplementary files (Rummagene). Names were converted to human gene symbols, whatever the organism studied; row order is not kept.

Column: 41598_2025_Article_28500.nxml-Table_2-Samples
Genes (16): RPS25, RPS19, RPS18, RPS23, RPS28, RPS5, RPS13, RPS24, RPS26, PSMD1, RPS27, RPS16, RPS17, RPS21, RPS15, RPS20
